Paper: PMC11500173
Source: Rummagene, which extracts columns of genes from supplementary tables. Genes are given as human symbols even where the study used another organism, and not in the table's order.

Column: 41467_2024_53088_MOESM5_ESM.xlsx-Revise-The_blocks_highlighted_in_orange_indicates_that_the_HPO_disease_annotation_matches_the_assigned_tissue_with_predicted_specificity
Genes (83): ABCC2 ABCC8 ABCC9 ACADVL AGL APOB ASS1 ATM ATP7A BBS1 BCS1L BEST1 CCDC47 CDH23 CDHR1 CFTR CLN3 CNTNAP2 COL2A1 CSF3R CTC1 CTNNA3 CYBB DCTN1 DICER1 DMD DNM1L DPYD DUOX2 DYRK1A ENG EXT1 FANCA FBN1 GALC GPAA1 GRIN2A HBB IL7R L1CAM LAMA2 LAMB3 LAMC2 MAPK8IP3 MEF2C METTL5 MFRP MLH1 MS4A1 MYH6 MYO1A NF1 NIPBL NPHS1 PKD2 PMP22 PNKP PROS1 PTEN REEP1 ROBO1 RPGR RPS20 RTEL1 RUNX1 SCN1A SETX SFTPC SGCB SLC12A3 SLC37A4 SLC4A1 SLC7A9 SLCO2A1 SZT2 TAFAZZIN TBX4 TSC1 TSC2 TTN TYMP VPS4A VWF

Column: 41467_2024_53088_MOESM6_ESM.xlsx-All_genes-Autism
Genes (300): ABCA8 ABCC8 ACER3 ADAM22 ADAP1 ADAR ADCY5 ADCYAP1R1 ADGRB3 AFAP1L2 AKAP13 AMY2B ANK2 ANK3 ANO3 ANXA6 AP1B1 AP1S2 AP3S1 AQP1 ARG2 ARHGEF9 ARRDC3 ASPHD1 ATG16L2 ATIC ATP13A1 ATP8A2 ATXN1 B4GALT6 BCAN BHLHE41 BRF1 C3 CACNA1B CACNA1I CADPS CALN1 CAMK1G CAPN2 CDC37 CDH23 CDK5R1 CELF4 CEP250 CHN2 CIITA CLASP2 CNTN2 CNTNAP1 CNTNAP4 COL27A1 CRELD1 CSF1R CSGALNACT1 CST3 CTNNA3 CYP46A1 CYP4V2 DBI DCAF6 DCLK2 DDR2 DLC1 DLGAP1 DMD DNAJC6 DNASE1 DNM1 DOCK10 DOCK3 DOCK5 DPP6 DRC5 DST DSTYK DTNA DTX4 DZIP3 ECE1 EHMT1 EIF3H ELP1 ENPP2 EPHA4 ERBB4 EXOC4 FAM13C FAM53B FBXW7 FEZ1 FH FLT1 FRY GABRA6 GARNL3 GASK1B GDF1 GJB6 GLDN GPR137B GRIA1 GRIK2 GRIN2B GRK3 HEG1 HHATL HNRNPUL1 IFNGR1 IFT122 IL17D IL6ST IQSEC2 IRAG1 IRGQ ITFG1 ITPR1 JAKMIP3 JCAD KCND2 KCNMA1 KIAA1549L KIF13B KIF21A KIF5C KIFAP3 KSR2 LAMB1 LMAN1 LNPEP LRPPRC LRRC20 LRRC7 LYSMD4 LZTS1 LZTS3 MAPT MBOAT2 MDGA1 MFSD6 MICOS10 MLC1 MTCL2 MTHFD1 MTMR1 MTMR10 MTSS1 MTUS1 MYG1 MYH14 MYLK NADK2 NADSYN1 NAV3 NDRG3 NDUFA10 NDUFB8 NEBL NECAB2 NEGR1 NFIA NFIB NKAIN2 NPAS2 NRXN3 NTSR2 NUP214 OBSCN OLIG2 OSBPL9 P2RX7 PACS1 PCDH10 PCDHA1 PCDHA2 PCDHA3 PCDHA5 PCDHA8 PCDHGA11 PCNX2 PCSK6 PDE1B PDE1C PDE4DIP PDE8B PGAP4 PHKB PINK1 PLXNA4 POLE PPP3CB PRODH PRPF31 PTPRD PTPRK PTPRN PTPRS PTPRZ1 RAB26 RAPGEF4 RASGRF1 RELN RETSAT RIC3 RIMS1 RIOK3 RMDN1 RNF103 RNF213 RNF220 ROBO1 RPRD2 RRBP1 RYR1 RYR2 RYR3 SAMD14 SART3 SCN1A SCN2A SCRG1 SEC31B SEPTIN3 SERPINH1 SGIP1 SHANK2 SHANK3 SHF SLC12A5 SLC12A6 SLC27A4 SLC35F1 SLC4A10 SLC6A17 SLC6A6 SLC6A7 SLC8A1 SLCO3A1 SLCO4A1 SLIT1 SMARCA2 SMOC1 SNX32 SPARC SPATS2L SPEG SPTBN2 ST8SIA3 STARD10 STARD9 STMN2 STXBP1 STXBP3 SUPT7L SVOP SYNE1 SYNGAP1 SYNJ1 SYNJ2BP SYT16 SYTL2 TGM2 TM4SF1 TMEM127 TMEM145 TMEM63C TMOD1 TNS3 TNXB TPD52L1 TRAK1 TREH TRIM52 TRMT9B TRPM2 TTBK2 UBR2 UBXN2B UNC13A UNC5B UNC80 UROS UTRN VAC14 VIM VKORC1L1 VPS13A VWF WASF3 WHRN WIF1 WWC1 XAF1 ZDHHC9 ZIC4 ZNF135 ZNF292 ZNF33A ZNF428 ZNF532

Column: 41467_2024_53088_MOESM6_ESM.xlsx-All_genes-Bipolar
Genes (299): ABAT ABCA8 ABCC8 ABI2 ABLIM1 ABLIM2 ABLIM3 ACSS3 ADCY2 ADD2 ADGRB3 ADGRV1 AIG1 AK5 ANK3 ANKS1A ANKS1B ANO3 ARHGEF11 ARHGEF37 ARNT2 ARPP19 ARPP21 ASPH ATG16L2 ATOSA ATP1B2 ATP2B2 BCAS1 BICDL1 BLTP1 BMERB1 BRINP1 BRSK2 BTBD9 BUD31 CACNA1C CACNB1 CADM2 CADPS2 CALB1 CAMK1 CAMK2D CAPN3 CARNS1 CBLN1 CBX6 CCDC136 CD44 CDH22 CDH23 CDK14 CELF4 CHMP3 CLASP2 CLEC16A CLSTN2 CNTFR CNTNAP2 CNTNAP4 COG5 COL27A1 COLGALT2 COPS7B COX20 CSGALNACT1 CTIF CTNNA3 DBNDD1 DCAF6 DCTN1 DDHD1 DGKB DGKG DGLUCY DLC1 DLG2 DMD DMXL1 DNAH1 DNM3 DOCK9 DPH1 DPP6 DST DTNA DTNB EDIL3 ELMO1 EMC7 ERBB4 EXOC4 FAM107B FGF14 FKBP15 FN1 FTO GABBR2 GABRA5 GABRA6 GABRB2 GABRB3 GABRD GABRG2 GAD1 GAD2 GALNT15 GLDN GLRB GNG2 GPR137B GPR158 GRIA1 GRIN2A GRIN2B GSK3B GSTA4 GTPBP6 HIF3A HM13 HRH3 HSPA12A HYPK IDI1 IGFBP7 IGSF21 INPP4A IPCEF1 IQSEC1 ITGAV JAM2 JSRP1 KCNB1 KCNMA1 KIF21A KIRREL3 LAPTM5 LDLRAD4 LIMCH1 LMO3 LRRC41 LSAMP LYSMD4 LYST MAGI1 MAP2 MAP2K7 MAP3K7 MAPK4 MBNL2 MBP MCTP1 MFSD6 MGAT5B MICAL3 MTR MYBPC1 MYH14 MYLK MYO9A MZT2B NCAM2 NCSTN NEBL NECTIN1 NEDD4L NEO1 NFASC NIN NKAIN2 NLGN2 NRCAM NRXN1 NRXN2 NTM NYNRIN OBSCN OXR1 P2RX7 PAM PCDH9 PCDHA3 PCNX2 PDE4A PDE4B PDE4DIP PDE8A PDLIM5 PDZD2 PER3 PEX5L PITPNM3 PLCB1 PLCL1 PLEKHA6 PLEKHH1 PPP1R12B PPP1R16B PPP1R1A PPP2R2C PPP2R5B PTK2 PTPN18 PTPRD PTPRG PTPRK PTPRM PTPRN2 PTPRZ1 RAB3GAP1 RAP1GAP2 RAPGEF5 RASSF4 RGS5 RIMBP2 RIMS1 RIMS2 RNF115 RPH3A RPS6KA2 RTN1 RTN4 RUNDC3A RYR1 RYR2 SCN3B SEC14L2 SEL1L3 SEMA3B SERPINH1 SGSM1 SH3GLB1 SHANK2 SHC2 SHF SLC19A1 SLC1A2 SLC1A4 SLC22A23 SLC25A25 SLC2A13 SLC35B4 SLC46A1 SLC4A10 SLC6A7 SLC7A11 SLC7A14 SLC8A2 SMOX SMPD4 SNX30 SORBS1 SORCS2 SPARC SPOCK1 SPTBN1 SRGAP2 SRRM3 ST18 STON2 SV2C SVOP SYNE1 SYNE2 SYNJ1 SYNPR SYT12 SYT4 SYTL2 TIAM1 TLN2 TMCC1 TMCC2 TMEM145 TMOD2 TMTC1 TMTC2 TNKS TNR TPD52L1 TRPM2 TRPM3 TUBA1C TUBG2 UNC13A UNC13B UNC13C UNC5B UNC80 UTRN VPS13C VPS29 WDFY3 WSCD1 WSCD2 ZACN ZEB2 ZIC4 ZNFX1

Column: 41467_2024_53088_MOESM6_ESM.xlsx-All_genes-Schizophrenia
Genes (300): A2M ABCA8 ABCC8 ABLIM3 ACTR2 ADAM22 ADCY2 ADGRB1 ADGRB3 ADGRV1 AFAP1L2 AFF3 AK5 AKAP13 AKAP6 ALDH1L1 AMPH ANK2 ANK3 AP1S1 APBA2 APOD ARHGEF10L ARHGEF37 ARHGEF4 ARRB1 ASS1 ATP11A ATRNL1 AUTS2 AVP B4GALT6 BCAN BCAS1 BRINP1 BSN BTBD10 C2CD2 CACNA1C CACNA1E CACNA2D1 CACNB4 CADM1 CADPS CAMK2A CAMK2D CCNT2 CD44 CDH22 CDH23 CDK5RAP2 CELF4 CHL1 CHN1 CIT CLASP1 CLASP2 CLDN11 CLIP1 CLSTN2 CNNM1 CNR1 CNTN1 CNTN2 CNTNAP2 CNTNAP4 COG5 COL27A1 COL4A5 COLGALT2 CORO2B COX20 CPD CPNE2 CPNE5 CREG2 CRTAP CTNNA2 CTNNA3 CTNND2 DAPK1 DDR2 DGKB DGKG DGLUCY DLC1 DLG2 DMD DNAAF9 DNAH1 DNAJB14 DNER DNM3 DOCK10 DPP6 DPYSL3 DYNC1I1 EDIL3 EPB41L2 EPHA4 ERC1 EVI5L EXOC4 FAF1 FAM107B FAT2 FBXL5 FIP1L1 FRMD4A FRYL GABRA6 GABRB2 GAD2 GALNT15 GALNT16 GALNT17 GLRB GPR176 GRIA1 GRIA2 GRIA4 GRIN1 GRIN2C GTF2A1 H6PD HECTD1 HIF3A HIPK2 HYCC2 IGFBP5 IGFBP7 INA INPP4A INSYN1 IQSEC1 IQSEC3 IRAG1 ITGB5 JPH3 KALRN KCNAB1 KCNMA1 KCNQ3 KIF1A KIF21A KIRREL3 KSR2 LAMB1 LAMP5 LIMCH1 LIPA LONRF2 LRP8 LRRC7 LTBP4 MAGI1 MAGI2 MAN1C1 MAP3K5 MAPK10 MAPT MCTP1 MEAF6 MEF2A MEGF10 MICAL2 MOG MYLK MYRIP MYT1 NALCN NAV3 NBAS NBEA NBPF1 NCAM1 NCAM2 NEBL NECAB1 NECAB2 NECTIN1 NEDD4L NES NOTCH2 NRXN1 NRXN2 NRXN3 OBSCN OBSL1 P2RX7 PATJ PBX1 PCDH9 PCDHA11 PCDHA5 PCDHGA1 PCLO PCNX2 PCP4 PCSK2 PCSK6 PDE1A PDE1C PDE4DIP PDP1 PIKFYVE PLA2G4C PLCB1 PLCB4 PLXNA2 PPFIA2 PPP2R2B PRCP PRKAG2 PRKAR1A PRKCG PSMD7 PTPN18 PTPRK PTPRN2 PTPRT PURB RAB3C RAB40B RAPGEF4 RASD2 RBFOX1 RCN1 RFTN2 RGS5 RGS7 RIMBP2 RIMS2 RNASET2 RNF24 ROBO1 RPH3A RYR1 RYR2 RYR3 SASH1 SCD5 SCN2A SCN3B SEPTIN4 SHANK2 SLC12A6 SLC1A2 SLC24A2 SLC4A4 SLC66A2 SLC6A17 SLC7A11 SLC7A14 SLC8A1 SLCO2B1 SLCO3A1 SLIT1 SMPD4 SORBS2 SORCS2 SPARC SPATS2L SRGAP3 SRRM3 SRRM4 SSBP3 ST18 STXBP5L SYBU SYNE1 SYNJ1 SYNJ2BP SYT13 SYT7 TBC1D5 TENM1 TGM2 TIAM1 TLE1 TM4SF1 TMTC1 TMTC2 TNIK TNR TPD52L1 TRAPPC12 TRIM2 TRPM3 UNC13A UNC13C UNC79 UQCR10 UTRN VAT1L VWF WLS WWTR1 YWHAH ZDHHC22

Column: 41467_2024_53088_MOESM7_ESM.xlsx-Autism-Gene_symbol
Genes (34): ABCC8 ADCY5 ADGRB3 ATXN1 CAPN2 CDH23 CLSTN2 CNTN2 EPHA4 GRIA1 GRIK2 GRIN2B KCND2 MAPT MYG1 MYH14 NEGR1 NRXN3 PDE1B PDE8B PPP3CB PTPRZ1 RASGRF1 RELN SCN1A SCN2A SHANK2 SHANK3 SLC12A5 SLC4A10 SPTBN2 SYNJ1 TMOD1 TNR

Column: 41467_2024_53088_MOESM7_ESM.xlsx-Schizophrenia-Gene_symbol
Genes (34): ABCC8 ADGRB3 APBA2 AVP BRINP1 CACNB4 CDH23 CHL1 CLSTN2 CNR1 CNTN1 CNTN2 CNTNAP2 EPHA4 GLRB GPR176 GRIA1 GRIN1 JPH3 KCNQ3 KIRREL3 MAPT NRXN1 NRXN2 NRXN3 PLCB1 PRKCG RASD2 SCN2A SHANK2 SLC1A2 SLC24A2 SLC7A11 SYNJ1

Column: 41467_2024_53088_MOESM7_ESM.xlsx-Bipolar-Gene_symbol
Genes (36): ABAT ABCC8 ADGRB3 ATP1B2 BRINP1 BTBD9 CALB1 CDH23 CLSTN2 CNTFR CNTNAP2 DCTN1 GABRA5 GABRG2 GAD1 GLRB GRIA1 GRIN2A GRIN2B KIRREL3 MYH14 NLGN2 NRXN1 NRXN2 OXR1 PLCB1 PTPRZ1 SHANK2 SLC1A2 SLC4A10 SLC7A11 SLC8A2 SYNJ1 SYT4 TMOD2 TNR

Column: 41467_2024_53088_MOESM9_ESM.xlsx-Figure_4b_c-Figure_4b
Genes (10): ABCC9 AGL ATM DMD FBN1 GALC LAMA2 NF1 RPGR SGCB

Column: 41467_2024_53088_MOESM9_ESM.xlsx-Figure_4b_c-Unnamed_3
Genes (10): ACADVL ATM CLN3 CTC1 FANCA NIPBL SETX SZT2 TSC2 VPS4A

Column: 41467_2024_53088_MOESM9_ESM.xlsx-Figure_4b_c-Unnamed_6
Genes (10): ABCC9 ATM DMD FBN1 LAMA2 METTL5 NF1 PROS1 PTEN SGCB

Column: 41467_2024_53088_MOESM9_ESM.xlsx-Figure_4b_c-Unnamed_9
Genes (10): ABCC8 CDH23 CNTNAP2 CTNNA3 DMD GRIN2A MEF2C PMP22 ROBO1 SCN1A

Column: 41467_2024_53088_MOESM9_ESM.xlsx-Figure_4b_c-Unnamed_12
Genes (10): ASS1 CFTR DMD ENG EXT1 FBN1 LAMA2 LAMB3 PMP22 REEP1

Column: 41467_2024_53088_MOESM9_ESM.xlsx-Figure_4b_c-Unnamed_15
Genes (10): ATM DCTN1 DMD FBN1 MYH6 NF1 SGCB TAFAZZIN TSC2 TTN

Column: 41467_2024_53088_MOESM9_ESM.xlsx-Figure_4b_c-Unnamed_18
Genes (10): ABCC2 BBS1 ENG HBB LAMC2 MFRP NPHS1 SLC12A3 SLC4A1 SLCO2A1

Column: 41467_2024_53088_MOESM9_ESM.xlsx-Figure_4b_c-Unnamed_21
Genes (10): ACADVL AGL ATM BCS1L CCDC47 GPAA1 PNKP SETX TSC1 TSC2

Column: 41467_2024_53088_MOESM9_ESM.xlsx-Figure_4b_c-Unnamed_24
Genes (10): BEST1 CDH23 CYBB ENG HBB MFRP SFTPC SLCO2A1 TBX4 TTN

Column: 41467_2024_53088_MOESM9_ESM.xlsx-Figure_4b_c-Unnamed_27
Genes (10): ACADVL DCTN1 MLH1 MYH6 NF1 SGCB SLC37A4 SZT2 TSC2 TTN

Column: 41467_2024_53088_MOESM9_ESM.xlsx-Figure_4b_c-Unnamed_30
Genes (10): ABCC9 DMD DPYD EXT1 FBN1 GALC LAMA2 PKD2 RUNX1 SGCB

Column: 41467_2024_53088_MOESM9_ESM.xlsx-Figure_4b_c-Unnamed_33
Genes (10): APOB BBS1 CDHR1 DUOX2 ENG HBB LAMB3 MYO1A SLC7A9 TTN

Column: 41467_2024_53088_MOESM9_ESM.xlsx-Figure_4b_c-Unnamed_36
Genes (10): ATM ATP7A DICER1 DMD DNM1L DYRK1A FBN1 NF1 PTEN RPS20

Column: 41467_2024_53088_MOESM9_ESM.xlsx-Figure_4b_c-Unnamed_39
Genes (10): ACADVL BEST1 CSF3R IL7R MAPK8IP3 MS4A1 PNKP RTEL1 SLC4A1 TTN

Column: 41467_2024_53088_MOESM9_ESM.xlsx-Figure_4b_c-Unnamed_42
Genes (10): ASS1 COL2A1 DMD DUOX2 ENG HBB L1CAM LAMB3 TYMP VWF
